Paper: PMC13621664
Source: Rummagene, which extracts columns of genes from supplementary tables. Genes are given as human symbols even where the study used another organism, and not in the table's order.

Column: 13062_2026_964_MOESM4_ESM.xlsx-ST2-Supplementary_Table_2_Key_module_assignments_identified_by_WGCNA_in_the_GSE50428_dataset_ID_sample_ID_Module_corresponding_module_color
Genes (785): A2M, AADAT, ABCA12, ABCA8, ABCA9, ABCC11, ACACB, ACADSB, ACSM1, ACTA2, ACTG2, ACTL6A, ADH1A, ADH1C, ADIPOQ, ADIRF, AFF3, AGR2, AGR3, AHNAK2, AIF1L, AKAP12, AKR1C1, AKR1C3, ALCAM, ALDH1A1, ALDH2, ALPK3, AMIGO2, ANKRD30A, ANPEP, ANXA1, ANXA3, AOC3, APOC1, APOD, AQP3, AQP5, AQP7, AREG, ARID5A, ARL4C, ARNT2, ARSJ, ART3, ASPH, ASPN, ASS1, ATAD2, ATF3, ATP1B3, ATP2A3, ATP5MK, AURKA, AZGP1, AZIN1, B3GALT5, BANK1, BARX1, BBOX1, BCAS1, BEX1, BEX2, BGN, BIRC5, BMERB1, BMPR1B, BNIP3, BNIPL, BPIFB4, BST2, BTG2, BTNL9, BUB1B, C1QB, C1S, C1orf115, C3, C4B, C7, C8B, CA2, CA9, CALB1, CALHM6, CALM2, CALML5, CAMK2N1, CAPN2, CARTPT, CATSPERB, CAV1, CAVIN1, CBR1, CBS, CCDC8, CCDC80, CCL28, CCL5, CCN5, CCN6, CCNA2, CCNB1, CCND1, CCND2, CCT4, CD24, CD248, CD36, CD38, CD48, CD52, CD59, CDC6, CDH1, CDH2, CDK6, CDKN1C, CDO1, CDYL2, CEACAM20, CEACAM3, CEACAM5, CEACAM6, CEBPD, CELSR1, CENATAC, CENPF, CFB, CFD, CGNL1, CHI3L1, CHI3L2, CHPT1, CHRDL1, CHRNA5, CIDEA, CIDEC, CIRBP, CLCA2, CLDN8, CLEC3A, CLGN, CLSTN2, CLU, CMBL, CMC2, CNN1, CNTNAP3, COL10A1, COL11A1, COL13A1, COL14A1, COL15A1, COL1A1, COL2A1, COL9A3, COLEC12, COMP, COQ8A, COX6C, COXFA4L2, CP, CPB1, CPS1, CPXM1, CPZ, CRABP2, CRIP1, CRISP2, CRISPLD1, CRLF1, CRYAB, CSAD, CSAG1, CSN3, CST1, CST9, CTHRC1, CTSF, CX3CL1, CXCL10, CXCL11, CXCL14, CXCL9, CYP1B1, CYP2A6, CYP2A7, CYP4B1, CYP4X1, CYP4Z1, DACH1, DCD, DCPH1, DDIT4, DDX60, DEK, DENND2B, DGAT2, DHCR24, DHRS2, DIO1, DIO3, DKK1, DLK1, DMTN, DNAJC1, DNAJC12, DNALI1, DOCK1, DSC2, DSG2, DSG3, DUSP1, DUSP6, DYNC1I1, E2F5, ECM1, ECRG4, EDIL3, EDN1, EDNRB, EEF1A2, EFNA5, EFS, EGF, EGLN3, EGR1, EGR3, EHF, ELF5, ELOC, EN1, ENPP2, ENPP5, ENTREP1, EPB41L2, EPCAM, EPHX2, ERBB2, EREG, ERH, ERP27, ESR1, EXOG, F3, FABP7, FAM110B, FAM234B, FAM3B, FAM3D, FANCD2OS, FASN, FBLN5, FBXL16, FCER1A, FCGR3A, FCGR3B, FDCSP, FGFBP2, FGFR2, FGG, FGL2, FHL1, FKBP5, FMO2, FMO5, FMOD, FN1, FNDC1, FOS, FOSB, FOXA1, FOXM1, FSIP1, FUT3, FUT8, FZD7, G0S2, GABRP, GAGE7, GALNT16, GALNT5, GAS1, GASK1B, GATA3, GBP1, GBP2, GBP5, GCNT1, GCNT2, GEM, GFRA1, GGH, GGTLC1, GJA1, GJB2, GLI3, GLYATL1, GLYATL2, GOLGA8A, GP2, GPC3, GPRASP1, GPRC5A, GPRC5B, GRB7, GSTA5, GSTM1, GSTM2, GSTM3, GSTM4, GSTM5, GSTP1, GSTT2, GUCY1A1, GZMA, GZMK, H1-1, H1-5, H2AC16, H2AZ1, H2BC12, H3C10, H3C11, H3C12, H3C2, H3C4, H3C6, H4C1, H4C12, H4C2, HAPLN3, HBA1, HBB, HERPUD1, HLA-DPB1, HMGB3, HMGCS2, HORMAD1, HPGD, HPX, HRCT1, HSD3B1, HSPA2, HSPB8, ICAM2, ID1, ID4, IDO1, IER3, IFI27, IFI44, IFI44L, IFI6, IFIH1, IFIT1, IFIT2, IFIT3, IFITM1, IGFBP5, IGFBP6, IGFN1, IGH, IGK, IGLL1, IGSF10, IL20, IMPA2, INHBB, INSR, ISG20, ITGB4, ITGB6, ITPRID2, JCHAIN, JPT1, JUN, KCNE4, KCNJ3, KCNK1, KCNN4, KCNQ4, KCTD14, KCTD3, KIF12, KIFC1, KIT, KLF4, KLF6, KLK5, KPNA2, KRT13, KRT14, KRT16, KRT17, KRT23, KRT33A, KRT5, KRT6A, KRT6C, KRT7, KYNU, LACRT, LALBA, LAMA2, LAMB3, LAP3, LAPTM4B, LARP6, LBP, LCN2, LCP1, LDHB, LEP, LGALS7, LIFR, LIPH, LMO4, LONRF2, LOXL4, LPL, LRIG1, LRIG3, LRP1B, LRP2, LRRC31, LRRC37A2, LSP1, LTB, LTF, LUM, LY6E, LYZ, MACIR, MAD2L1, MAFF, MAGEA12, MAGEA2B, MAGEA8, MAGED2, MAGED4B, MALL, MAMDC2, MAMLD1, MAOA, MAOB, MAPT, MATN2, MBOAT1, MCAM, MCCC2, MELK, MEX3A, MFGE8, MGAT4A, MGP, MIA, MIEN1, MLLT11, MLPH, MMP1, MMP11, MMP7, MOXD1, MPV17L, MRC2, MRPS30, MS4A1, MSLN, MSMB, MTARC1, MTHFD2, MUC1, MUCL1, MX1, MYB, MYBL1, MYBPC1, MYH11, MYLK, MYO18A, NAT1, NBR1, NDC80, NDN, NDRG1, NDRG2, NDUFB9, NEK10, NES, NFIB, NFIX, NFKBIZ, NFXL1, NHERF1, NLRP2, NMB, NME1, NOP53, NPNT, NPY1R, NR2F1, NTF3, NTN4, NTS, NUF2, NUSAP1, OAS1, OAS2, OAS3, OASL, OGFRL1, OGN, OLFML3, OR51A7, OR8H1, OXTR, PADI2, PAPSS2, PARD6B, PARP9, PCDH18, PCDHB11, PCDHB16, PCDHB2, PCDHB5, PCDHB8, PCNA, PDCD4, PDK4, PDZK1, PDZK1IP1, PEG10, PENK, PERP, PGAP3, PGR, PHGDH, PHLDA1, PHLDB1, PHYH, PI15, PIGR, PIP, PIWIL1, PKIB, PLA2G2A, PLAT, PLEKHM3, PLIN1, PLIN4, PLOD2, PLP1, PLS3, PLSCR4, PMAIP1, PNMT, PNRC1, PON3, POSTN, POTEB, POTEG, POU2AF1, PPARGC1B, PPP1R14A, PPP1R1B, PRAME, PRC1, PRH2, PRODH, PROM1, PSAT1, PSMD14, PTGES, PTN, PTPN14, PVALB, PYDC1, RAB38, RAD21, RAD51AP1, RARRES1, RARRES2, RASL10A, RBBP8, RBIS, RBM24, RBP1, RBP4, RBP7, RCAN1, RCN2, RDH10, RDH5, REPS2, RET, RETREG1, RFLNA, RGS2, RHOB, RHOH, RHOJ, RMND1, RNASE4, ROPN1, ROPN1B, RPL4, RPS4X, RPS6, RRM2, RSAD2, RTP4, S100A1, S100A14, S100A6, S100A8, S100A9, S100B, S100P, S1PR1, SAA1, SAA2, SAA4, SBSPON, SCCPDH, SCD, SCG5, SCGB1D1, SCGB1D2, SCGB2A2, SCGB3A1, SCPEP1, SCRG1, SCUBE2, SCUBE3, SDC2, SDSL, SELENOP, SEMA3C, SEMA6C, SERPINA3, SERPINA5, SERPINB5, SERPINE2, SFRP1, SFRP4, SGCE, SGK3, SHC4, SHISA2, SHROOM1, SIAH2, SIX1, SLAMF7, SLC12A2, SLC16A1, SLC27A2, SLC2A1, SLC39A6, SLC39A8, SLC40A1, SLC44A4, SLC5A8, SLC66A3, SLC7A2, SLC7A5, SLITRK6, SLPI, SNRPE, SORD, SOSTDC1, SOX10, SPARCL1, SPDEF, SPEM2, SPMIP8, SPP1, SPTSSA, SPTSSB, SRARP, SRD5A1, SRPX, ST3GAL5, ST6GAL1, STARD10, STARD3, STAT1, STAT6, STC2, STEAP4, STMN1, SULF1, SULF2, SULT1E1, SYDE2, SYNM, SYT13, SYT8, SYTL2, TACC3, TACSTD2, TAGLN, TAP1, TARP, TAT, TBC1D9, TBX18, TCEAL9, TDO2, TENT5A, TEX30, TFAP2B, TFF1, TFF3, TGFBR1, TGFBR3, THBS4, THRSP, THSD4, TIMP1, TLE1, TM4SF1, TMC5, TMEM190, TMEM200B, TMEM45A, TMEM45B, TMEM47, TMEM65, TMEM97, TMEM98, TMPRSS3, TNC, TNFAIP2, TNFSF10, TNN, TNNT1, TNS1, TOP2A, TPM2, TPRG1, TPSAB1, TPX2, TRH, TRIP6, TRPV6, TSKU, TSPAN3, TSPAN8, TSPYL5, TUBB3, TXN, TYMS, UBD, UGCG, UGDH, UGT2B11, UGT2B7, UGT8, USP18, VAV3, VCAM1, VEGFD, VGLL1, VTCN1, WDR45B, WFDC2, WFS1, WNK2, WNT2B, WWC1, WWP1, XAGE1B, XBP1, XK, ZBTB16, ZBTB4, ZC2HC1A, ZFP36, ZFP36L2, ZNF141, ZNF219, ZUP1, ZWINT

Column: 13062_2026_964_MOESM4_ESM.xlsx-ST4-Supplementary_Table_4_The_overlap_genes_between_BC_DEGs_and_trait-related_modules
Genes (124): ABCA8, ACACB, ACTG2, ADH1C, ADIPOQ, AKAP12, AKR1C3, ALDH1A1, ALDH2, ANXA1, AOC3, AURKA, BTNL9, C1S, C1orf115, C3, C7, CAV1, CAVIN1, CCDC80, CCN5, CCNA2, CCNB1, CD24, CD248, CDH1, CDKN1C, CDO1, CENPF, CFD, CHRDL1, CIDEA, CIDEC, COL10A1, COL15A1, COLEC12, CTSF, CXCL14, DUSP1, EDN1, EDNRB, EGR1, ENPP2, EPB41L2, ERBB2, F3, FASN, FBLN5, FHL1, FMO2, FN1, FNDC1, FOS, G0S2, GAS1, GPC3, GPRASP1, H2AZ1, H2BC12, HBB, HMGB3, ID1, IGFBP6, IGSF10, INHBB, KCNK1, KLF4, LAMA2, LARP6, LIFR, LPL, MAD2L1, MAMDC2, MAOA, MCAM, MELK, MTHFD2, MYH11, NDN, NFIB, NUF2, NUSAP1, OGN, PCDH18, PCNA, PDK4, PHYH, PLEKHM3, PLSCR4, PPP1R14A, PRC1, PTN, RBP4, RBP7, RDH5, RNASE4, RRM2, S1PR1, SCD, SDC2, SFRP4, SGCE, SLC44A4, SPARCL1, SPP1, SRPX, TACC3, TACSTD2, TGFBR3, THBS4, THRSP, TLE1, TMEM45B, TMEM47, TNFAIP2, TNS1, TPM2, TSKU, TSPAN3, TYMS, ZBTB16, ZBTB4, ZFP36, ZWINT

Column: 13062_2026_964_MOESM4_ESM.xlsx-ST6-Supplementary_Table_6_The_overlap_genes_were_shared_HF-associated_secreted_proteins
Genes (10): CCDC80, CHRDL1, COL10A1, CXCL14, FNDC1, OGN, PTN, SFRP4, THBS4, ZFP36
